Paper: PMC13621767
Gene lists read by software from the paper's tables and supplementary files (Rummagene). Names were converted to human gene symbols, whatever the organism studied; row order is not kept.

Column: v1.xml-Table_1-m6A_Regulator
Genes (16): IGF2BP1, HNRNPC, VIRMA, YTHDF3, ALKBH5, YTHDC2, METTL3, METTL14, YTHDF1, YTHDC1, IGF2BP3, HNRNPA2B1, RBM15, YTHDF2, IGF2BP2, WTAP
